Paper: PMC11485077
Source: Rummagene, which extracts columns of genes from supplementary tables. Genes are given as human symbols even where the study used another organism, and not in the table's order.

Column: ALZ-20-7193-s002.pdf-6-Unnamed_0
Genes (15): MT1E, AGT, PDGFRB, ACTA2, DCN, MYH11, MT1A, RGS16, SLC38A5, TAGLN, LGALS3, IGFBP5, CNN1, MT1M, MT1X

Column: ALZ-20-7193-s002.pdf-7-CLDN5
Genes (13): SLC16A1, AGTR1, CSF1R, PECAM1, HIGD1B, MT2A, KCNT2, LUM, MFSD2A, KCNJ8, ABCC9, CCL19, NOS3
